Paper: PMC4299169
Gene lists read by software from the paper's tables and supplementary files (Rummagene). Names were converted to human gene symbols, whatever the organism studied; row order is not kept.

Column: 1128-2460-33-86.nxml--Mutated_gene
Caption: Defects of mtDNA maintenanceTK2DGUOKPEO1SUCLA2SUCLG1RRM2BMPV17TYMPPOLGPOLG2ANT1OPA1MFN2GFERMGME1
Genes (14): DGUOK, GFER, MFN2, MGME1, MPV17, OPA1, POLG, POLG2, RRM2B, SUCLA2, SUCLG1, TK2, TWNK, TYMP
